Paper: PMC10191228
Gene lists read by software from the paper's tables and supplementary files (Rummagene). Names were converted to human gene symbols, whatever the organism studied; row order is not kept.

Column: DataSheet_4.docx-5-Gene
Caption: Click here for additional data file
Genes (22): ACADM, ACOT2, ACOT4, ACSL1, ANGPTL4, CD36, CPT2, CXCL10, CXCL12, CXCL9, CXCR3, GAPDH, IFNG, LEP, LEPR, OAS1, PPARG, PRF1, SCD, SLC25A1, SLC25A20, STAT3

Column: DataSheet_4.docx-6-Gene_Name
Caption: Click here for additional data file
Genes (15): ACADM, ACOT2, ACOT4, ACSL1, ANGPTL4, CD36, CPT2, LEP, LEPR, OAS1, PPARG, SCD, SLC25A1, SLC25A20, STAT3
